Paper: PMC10861814
Source: Rummagene, which extracts columns of genes from supplementary tables. Genes are given as human symbols even where the study used another organism, and not in the table's order.

Column: jcav15p1213.nxml-Table_1-Gene_symbol
Genes (19): ADGB, AMIGO2, CCL2, CDH12, CSAG1, CXCL14, GJA3, GPNMB, GREM1, HAUS3, HDAC9, IGFBP6, JAG1, LOX, MEIS1, OTUD4, PRDX2, TMEM100, ZDHHC24
